Paper: PMC8323949 (part 9 of 9)
Gene lists read by software from the paper's tables and supplementary files (Rummagene). Names were converted to human gene symbols, whatever the organism studied; row order is not kept.

Column: pcbi.1009228.s007.xlsx-HNSCC_ALL_exceptLN-X20; pcbi.1009228.s007.xlsx-X20-Unnamed_0
Genes (1460): CARD6, CCR6, TNNI1, EVI5, PNPLA3, ARSB, BIRC5, ADAT1, HINT3, STAT2, MPV17L, PRR23A, IDO1, EID2B, DSEL, TRIM35, MYOZ3, PTGES3L, PPM1K, ARL11, ZNF440, VHL, SMIM17, AP5B1, APOBEC3F, TULP4, ZKSCAN7, TNFSF14, IBA57, RBSN, CFAP263, PARD6B, MAB21L3, TYSND1, ARHGEF26, ZNF709, AMFR, CNOT9, XRCC2, MSI1, HMGCS1, LLGL1, CSNK1G1, IGFBPL1, C2orf68, RAB36, ATP6V0A2, RTF1, BNIPL, NUCKS1, BRIP1, PRELID2, RTL10, TRPV1, RNFT2, NUAK2, ANKRD16, LRRC3, LMNTD1, CTBP1, SEMA4F, TMEM106A, RBM41, EXOSC6, HJURP, MEX3D, DAND5, TMPRSS11B, ZNF253, CYB561D1, SGK3, KCNE4, ZNF430, ZNF260, SLC35E1, ASB16, AKR1B10, PIK3R2, RUFY2, ACP7, CCDC198, EIF1AD, CBX5, ZNF587B, ANKS4B, ZNF527, CEP41, CYP8B1, SIX4, MARCHF9, NRSN1, SLC25A37, MRAP2, ZNF114, NDUFAF7, ZDHHC15, CENPH, MCTS1, SUV39H2, ZNF516, SPAG9, OCLN, FAM117B, RIPPLY3, RTCA, GDAP2, ZNF835, HYAL4, CD209, NME6, DTD2, COA7, PLAC8, PLEKHH2, SVIL, RPS16, PAQR7, ZNF737, OTUD3, TMEM130, RDH10, WAC, LYRM7, MAVS, ABCA1, OTUD6A, PPP3CA, HEATR5A, HAUS2, AARD, PDE6A, PATE4, RBBP5, AKR1D1, ARSA, SPIB, METTL2A, LRRC27, DUSP7, TMEM116, CSF2RA, AFF3, IFT54, ZNF805, SGSM1, ZCCHC8, DGKB, CDH23, RHPN2, ZNF670, MELK, EIF2S3, SYDE2, ZNF696, SYT13, FNIP1, TRIM65, CLSPN, RNF207, MILR1, AKIP1, FKBP14, BHMT2, SWSAP1, NXN, EPPIN, TPMT, LRATD2, RAB27A, MYEF2, TNFSF15, GNL3L, INPP5B, AUNIP, HOMEZ, PLIN5, XPNPEP3, WWC1, MLANA, MCMDC2, ZNF563, SLC12A6, ELMOD1, CALR, ZNF471, SLC35E3, TLCD4, IGF2BP1, NRIP3, CERK, FBXO46, HTR3B, CYP27C1, SELENOI, ACVR2A, NATD1, FKBP9, STYX, SENP5, PPP1CB, MBOAT2, PDE4C, CARMIL1, MAP3K9, RMND5A, C10orf95, FAM234B, TMEM268, NUGGC, TMEM120B, RIC3, SFXN2, CMBL, GTPBP10, ACSL6, PSMD11, AFMID, PRKX, GDPD1, ZNF850, SLC25A34, MTMR9, MPIG6B, RPP14, DCAKD, EPB41L4B, INMT, ZIC5, POGLUT3, LENG9, ZNF677, HES2, SV2B, STON2, SLC52A1, GTF2H3, GSDMA, WNT5A, SLC26A4, TMEM213, TRMT9B, RHD, CCDC69, TMC7, ZNF69, RAPGEFL1, TMEM192, TBCCD1, ORC4, JAM2, SNTN, SLC15A1, ITGB8, STIL, TATDN3, DNAJC21, CA5B, ZNF587, ZNF772, SYNPO2L, SEMA3E, DNAJC18, IFNLR1, AKAP5, LRPPRC, SLC28A2, CHRNB1, EXPH5, POU2F3, DCAF10, MYL10, DCLRE1C, DDX51, STX2, RAD23B, RND2, B3GNT6, PEAK3, TMEM169, ZNF814, KLHL28, RFT1, PARD6G, LDLRAD1, HPSE, LRRN4CL, FOXL2NB, NUP50, RPL38, LETM1, OPRK1, IL12RB1, SLC9A7, NOCT, METTL6, ZNF639, HOOK3, STEEP1, DENND6A, ERI1, SNAP29, TRIM58, POU2AF1, GPR161, SFTPB, FZD3, NXPE3, CRCP, OGFOD3, XKR9, ZC3HAV1L, FMN1, CRX, ZNF70, OR51E2, WEE1, ZNF280C, CABP4, GLIPR1L2, MRGPRX3, ZNF566, SP4, SLC48A1, CALN1, SGPL1, ZFP42, PNMA8A, GUCA1B, CGNL1, SLC4A8, FAM124A, PRR11, STX3, DCDC2, MSH3, KRABD4, SMIM5, MIMS2, YPEL1, MIMS1, BDH1, SERINC5, SLC2A6, AS3MT, ALDH5A1, SLC66A1, SLC35F1, SMYD4, SNTB2, PTAFR, MMS22L, SGTB, ZNF793, GP6, ORAI2, RHBDL2, MR1, CEP104, CBR4, ZNF765, USP13, GREP1, SNIP1, LILRB1, ERLIN2, ADAMTSL2, SPPL3, LPIN3, IRGM, METTL2B, ZNF785, THAP6, PAPOLG, FUT6, KCNJ11, MEGF9, TMEM41A, KANK4, MAGEA10, ZNF492, TTC39C, SLFN13, STAR, KBTBD12, MTPAP, WDR17, HHLA2, IKBIP, PFAS, CC2D2A, EXO5, HAUS5, EXOC3L2, DBR1, MAK, VENTX, RAD52, ZNF486, SFXN1, GNG4, RASGRP4, YAF2, TASL, CXCR2, SPRED3, MIGA1, TMEM33, GNB4, ENPP1, PCYT1B, NTRK2, ZNF543, ZBTB24, NYAP2, AKR1C1, NANOG, CARM1, PTEN, GDI2, ARHGAP1, FBXO45, EIF5A, ADAMTS4, PCDHB9, ZNF445, NFATC3, MMD2, TIPE3, POC1B-GALNT4, RNF41, KCMF1, ZNF526, CCDC117, CYP4V2, MTFMT, IMPG2, PHYHD1, ZNF551, DFFA, KMT5A, RAB21, RPS6KA6, ERCC4, LYZ, TRIM45, FBXL13, ADAM17, BCLAF3, C1orf210, MAGEB10, SRPRB, ZCCHC4, RGPD2, RRM2, SRSF3, TRAPPC2, KCTD9, HCAR1, PSTPIP2, SIGLEC11, NSUN4, PCLAF, GTF2E1, RETREG2, FZD10, GCNT2, PLGLB1, GRHL2, CCDC142, KPNB1, RBMS2, EIF5AL1, ZNF626, SLC6A4, FFAR4, SMCR8, CNNM3, LHFPL5, ADIPOQ, ZNF620, RFLNB, JPH1, GPR37L1, CDHR3, KCNMB4, MS4A10, EIF5A2, DNAAF4, PGGT1B, PCDHB11, ZNF578, WDR5B, UTP11, CD300LG, IQGAP3, PGAM5, DBT, CA13, NPAP1, PRKN, SHROOM1, PDSS2, DCUN1D2, ZBTB3, PLEKHG4B, USP49, PLEKHA2, COX6B2, CRPPA, HNRNPH1, RNF170, KPNA6, NPFFR2, ALG10B, FBXL18, MTX3, DTX3L, CPT1A, CCDC122, PSMB4, ORC6, PIGR, UPK1B, FBXO27, ZNF528, PYCR3, CACUL1, C6orf62, FKBP1A, FLT1, TADA3, ANKRD40CL, EEF2, RAB33B, TSPAN18, ZNF234, F2RL3, CLEC19A, PTK6, ABI2, HIF3A, XKR5, RAD51AP2, SS18L1, ATP1B1, EPHA10, PRRG4, ALDH3B1, SCAI, LNX2, AFG2A, CHST5, CHDH, NUP62, EIF4B, UBOX5, PIGX, NAA40, DHRS3, FAM114A1, PLEKHG6, QRSL1, KLLN, MAPK13, MANSC1, GPR82, NOL9, UBN2, TANGO2, GPR83, NAIF1, CDKL1, FBXL20, ALDH1B1, ZNF662, TGIF2-RAB5IF, FLG2, DISC1, SLC35F6, LIN52, SAR1A, SPIRE2, ARMC10, TBC1D24, ZNF548, KLRD1, GNE, FAM193A, ZNF841, FZD2, IL6R, ODF2L, FOXP4, TLE3, PDCD7, ZNF865, KLHL5, MTG2, NMUR1, VMP1, DPPA4, INTS2, SLC60A1, CEACAM5, ELAPOR1, SLC4A5, TM7SF3, TMC5, RAB42, PTPRS, DPYSL5, PPM1B, PDE11A, LEPR, LASP1NB, COX18, SBSPON, CYP2C9, EXD1, HSD17B13, PLEKHH1, NDRG3, VPS53, FAM184B, MAP1B, GRK3, CACNG8, TMEM212, ZNF429, TBC1D15, PGM2L1, KIF3B, NANOS1, FAM227A, SLC24A4, NICN1, ZBTB43, CTCFL, EFNA5, VPS33A, AKR1C3, DPP9, BCL11A, MSS51, SPN, DMBX1, CFAP418, AKR1C2, ZNF197, MPL, GJC1, GFRAL, PIPOX, CRK, SUZ12, RAP2B, CYP1A2, FLVCR1, WIPF3, VSIG10, TIPE1, ERVV-1, TMEM38A, CCL22, WDR55, ZNF490, ABCB5, TMTC3, SKA2, SIRT3, GOLGA2, DDX42, TIGD1, SYNJ2BP, NUBPL, HYDIN, BCKDHB, PHAX, DFFB, SIPA1L3, RPS11, C18orf54, NCR3LG1, PGCKA1, MORN4, ARF6, RIOX1, SET, GOSR1, MCM4, SLC12A2, AQP6, CYP51A1, RPP30, FXN, AKR1C4, GNPNAT1, XIAP, ZNF320, PABIR3, CCNDBP1, OLAH, NADK2, FEM1A, GAL3ST4, ZNF283, GLB1L3, DMAC2L, IRAK4, SLC5A5, RAB22A, C3orf62, GTPBP3, MAP7D3, YWHAE, IFT22, C3orf70, NMT2, TTPAL, CDKAL1, GSTM3, GRB2, RBM19, TOX4, KIAA1143, NEK8, GINS4, ZNF652, RCL1, PAFAH1B2, SRSF6, C1RL, NDST3, TUB, ZNF286A, COPRS, HOXA3, SFR1, DYDC1, ZNF749, TIGAR, DNASE1, ZC3H12B, PHACTR4, SLC4A1, GPLD1, AIPL1, WHAMM, EFR3B, TEX101, GCLM, PTGR2, EAF1, DIS3, TMIGD2, DNAJB13, ANXA10, CDR2L, KCNJ3, NXNL2, ZNF747, UBXN2B, SOX7, MMP24, SHISA2, CASP2, ZNF117, MOG, S1PR2, GINS1, UTP23, EPGN, GLB1L, POLH, ZNF667, ZNF2, METTL8, ST3GAL6, ZNF738, KLHL8, DNAJC22, SCD5, SVOP, CHAF1A, SINHCAF, ZNF100, UBE2D4, SLC12A8, ZNF493, BRD3OS, HSCB, ATP6V0D2, ZNF713, SRSF12, PPIL6, RINL, DESI1, CCL16, TSPYL1, GP1BA, ZSCAN2, CBFA2T2, PCBD2, ZYG11A, GATAD1, ZNF276, CXADR, CCL5, PCBP2, USP54, MRI1, ARHGAP8, DGKE, STRN3, CEACAM8, ASTN2, SLC41A2, PPARD, ZNF160, NLRC3, SCAMP4, ZSWIM1, RELL1, CFAP300, CARD8, STX1B, TRIM14, NFKBIB, TASOR, MTRFR, MDM4, GPR155, LDAF1, C10orf90, SOX4, SKIDA1, RAB2B, HAUS3, ZNF549, ADRA1A, UVSSA, MFSD11, ACBD4, TRIM72, KLB, NRXN3, SPRED1, BRCA1, NUDT19, LRRC57, PCDH11Y, ZNF619, RPH3AL, ATAD3C, G6PC1, ATP5MGL, RPS25, TNFRSF9, OPA3, BRD3, APPL1, KIF11, ATP8B1, PXMP4, SLC14A2, ARGFX, BCAS1, CTNNB1, SDC4, TCAF2, PLCXD1, ZNF347, CAPZA1, BBS5, DIS3L, DNAJC14, CYP4F11, GSG1, ANKRD45, SPATS2, L1TD1, AP4S1, TVP23C, RAET1E, LRAT, PDE6B, QPRT, ALYREF, BPNT1, GMEB1, IAPP, ZNF264, PSMG3, EGR1, PGPEP1, TTC28, GPI, XDH, PUM2, METTL21A, ZNF621, CCDC125, ZKSCAN1, AMBRA1, CPNE8, TCTA, PM20D2, ZNF780B, ZNF555, ZC3H12D, PEX26, CYP20A1, PRPF39, GPR78, ECT2, DTWD2, NUP43, ANKRD13B, KCNJ5, UGDH, RRP15, ICAM4, C1orf174, ZNF329, SLC36A2, FADS6, RNF168, L2HGDH, FBLIM1, ZNF529, ELK4, NHSL1, TERF2, IFT38, PIKFYVE, MREG, LRTOMT, STRIP2, ZSCAN22, RHBG, ARHGEF39, TMEM41B, ABCA9, CCDC30, ZSCAN29, ZNF250, DNAJC24, SLC7A8, SGO1, MACF1, DNAL1, INIP, RNF125, PBOV1, AICDA, SLC44A4, CCDC120, ZNF669, NUP58, ZXDC, MXRA7, SLC39A11, TYW5, LURAP1, HNRNPL, ADGRF1, CYP2B6, C1orf56, NEK5, GPX2, TIAL1, FGFR2, ZNF783, SRSF2, SNX27, ZKSCAN3, USF3, SELENON, APAF1, CNNM1, C15orf40, RTBDN, BMP7, GATD1, SNX22, ZNF714, N4BP2, PER2, LSM12, SOX12, CHEK1, GOLGA7B, SAMD5, NT5DC3, SLC7A14, SDC1, AP1S3, KIN, SAMD12, TOB1, TMEM236, GOLGA3, PTGIS, NAA15, MARVELD3, CLEC7A, CHST1, CLN8, SLC14A1, FFAR2, PEX13, KIF3A, COX15, PRR23C, TOR4A, PAFAH2, PNPO, VSIG1, URB1, NOS1, DMC1, SLC25A51, WNT7B, MED18, TMEM17, SYNJ2BP-COX16, DCDC1, KCNA7, PLA2G4E, CASP6, GEMIN8, VSTM4, TVP23A, THRAP3, ZFP30, FZD5, IL17RD, TINCR, HTRA4, BLTP3A, ZG16, IL10, ZYG11B, FBXO6, IRGQ, ZNF99, LRRC25, TADA2B, PACS2, LRRC2, CDAN1, ST3GAL2, CHST6, IVD, SLC25A15, DUXA, KREMEN1, MEFV, ZNF491, YWHAZ, RPL23, ME2, FOXRED2, TUBGCP4, LIN28A, DHTKD1, STEAP2, MYLK3, NAA25, ENAH, C6orf132, NFIB, ARGLU1, ZNF483, KIAA1614, PSIP1, GCM1, ZNF554, SSTR2, SPC25, RAB3B, SOWAHC, NUMBL, DCAF16, UGT2B15, LAIR1, PLD6, ESYT2, GK5, LILRB3, KIAA0513, ZNF43, COLGALT1, PRND, FDXACB1, GARRE1, UBALD2, GRM6, ZNF665, WDR76, SAMD8, DNAAF6, C9orf85, TRIM68, IKZF3, NLRP8, APOBEC3A, ZBTB8A, RPL27, ABL2, POPDC1, NPHS1, KCNE3, ANKRD40, FCAR, TLR10, FAAP24, LYG2, ICA1L, AEBP2, SHOX, ACBD7, WDR43, DCUN1D1, CLDN11, HOXC11, POLR1G, ATCAY, FGF5, AARS2, E2F2, BAG4, POU5F1, SEMA5A, EEF2K, ENTR1, ZFP14, TRA2A, ARMC9, AGMO, ZNF417, BLOC1S3, MACC1, PCDH11X, PNPLA1, NEK2, ZFP64, CCDC163, SPAST, ERBB3, FANCD2, GFOD2, TSNAX, PIK3C2B, HYCC2, TFRC, BRDT, ZC3H6, ZMAT3, IPMK, TNRC6B, PPARA, DHX33, ZDHHC2, RBM39, UBE2B, LMOD3, CMKLR2, DSTYK, NMNAT1, TFAP2C, RHOF, MOGAT3, CTTN, GPR12, TMEM245, OSBPL2, TRIM66, B3GALNT2, TRIOBP, GP2, SHISA9, SLC7A11, ING5, BEND2, RAB40B, AASS, CFAP74, ZNF682, ZNF124, TRAF3IP2, KIF1C, CHP1, NUDT4B, PAPLN, SLC31A1, SLC35E2B, NKX3-1, SLC30A4, DNAJC30, TBL1XR1, SHPK, QRFPR, LMX1B, DIPK2B, AP4E1, BMAL2, SLC60A2, TRMT2B, DUSP19, PKNOX1, NKPD1, CPA4, TRIM59, TSTD3P, ATG14, ARPIN-AP3S2, H6PD, ADAMTS17, RNF157, CEP126, BCL2L15, C17orf75, ZNF829, PAN3, ZNF674, LDLR, CWF19L1, MOB1B, PTCHD4, SMU1, FOXK2, CCBE1, ITPK1, SEC14L4, SLC35A3, WFDC8, MPPE1, XYLT2, SCN3B, TLCD5, KCNH6, NOM1, FBXO48, NLRP12, EPCIP, TLR6, WDR97, TMPRSS4, FREM2, ZNF273, CD38, QPCTL, ACADSB, NAIP, PNMA2, SIGLEC8, SEPTIN14, NSD2, SIGLEC10, ACOX1, SULT2A1, PBLD, LIAS, SAMD11, PPP1R3B, RSKR, BCDIN3D, MBOAT1, ATXN3, GLTP, GGT6, SCARF1, NF2, ULK2, ACTMAP, PCDHA9, SCN11A, HIP1, MCF2L2, CAMK1D, NWD1, TAF8, MDM2, RPS6KA3, PDP2, ANKLE1, JHY, ATP1B4, P3H4, TFDP2, CSAD, CA12, PRPS2, CLDN16, ALDH8A1, MCUR1, FCF1, ENTPD7, ADM2, R3HDM2, POLQ, GTF2H2C, PDE7A, DZANK1, TMEM209, TMOD2, PSPH, KIF18B, ZFX, SLC68A1, SCIMP, KRABD2, MIDEAS, RBL1, CD84, ASZ1, MRO, ZNF761, SLC11A2, BMP8A, PIWIL2, KIF14, UNKL, STAC2, AAK1, CDC42, MAP1LC3C, TNPO2, TUFT1, BAG1, RBM43, ZNF557, GREB1, SIRPB2, ODAPH, JOSD1, TOR1AIP2, CARF, RUNDC1, ST7L, FOXK1, MANEAL, BAIAP2, CRIPT, GSTM2, FLCN, GIGYF1, IL23R, SLC16A4, TRIP13, CEP44, PLEKHA5, HSH2D, MTA2, ZHX3, ATP1B2, ZNF556, RAB12, ARHGAP26, GATD3, SYT15, CRLF3, ASB11, TLCD2, ZNF552, APOBEC3D, ETV5, YIPF2, NEIL2, LRRC47, CORO2A, TECPR1, OR7D2, TCTN2, DNAJB7, SKIL, SIRT5, EYA3, IQCC, RNF222, PPP6R3, FAM217B, LRRC19, HUNK, CEP19, KLHL30, CIAO1, C2orf69, BCL2L2-PABPN1, UBE2G2, WTAP, SYNC, AGMAT, GSR, FUT1, TMEM45B, SLC9A4, MISO1, TBXA2R, MARCHF6, RBM6, RPS24, ZNF681, CHRNA5, CLCC1, HOGA1, SMAD4, KBTBD6, SKA1, ETFBKMT, TLR7, FUT2, TP53, TRPM8, SLC47A1, PIGW, SLC25A32, DNAAF10, SLC15A2, LILRA5, NPTXR, LRRC58, TRPM7, TAT, NCMAP, EID3, ABHD15, TRMT10B, SLAMF7, ABHD11, FAM161A, FRRS1, SPAG6, PNPT1, PANK1, TRPM6, CRKL, RAB3D, IRF2BPL, PATJ, PPID, ITIH5, DGKH, CXorf38, UGGT1, TIMM44, ZNF716, ZNRF3, ZSCAN12, ABCA5, ASB6, HRH4, ZNF562, TONSL, DNAJA4, GNAL, MOCS3, PPEF2, IL11

Column: pcbi.1009228.s007.xlsx-HNSCC_ALL_exceptLN-X21; pcbi.1009228.s007.xlsx-X21-Unnamed_0
Genes (382): HAGH, MYL3, SMTNL1, SH3BGR, PDE4DIP, AGBL1, YIPF7, DERL3, TBX15, DPF3, PLEKHM2, ACHE, DMPK, DDN, NDP, ANKRD2, MUSTN1, TRIM55, MYH2, TRDN, DDIT4L, DES, FAM20C, PFKM, RPLP0, HOXA2, TRIM63, RRAD, MYBPC2, ATP2A1, SLC25A4, CAMK2A, FAM13A, NAV3, SORT1, ADAMTSL4, SRRM4, RUSC2, ALPK3, ANK3, C19orf47, ANGPTL2, BMF, CHRNB1, SMPX, BLCAP, FGGY, MLIP, HES6, MYOM3, MYH8, TPM2, SCN5A, CHRNG, PKDCC, LMOD3, CHGB, EFCAB7, NGEF, YBX3, SCN1B, TMEM233, TMEM178B, SPX, CATSPER3, LRRC39, AKAP6, STEAP3, ACYP2, PPP1R27, FITM1, C10orf71, MB, CKMT2, COL4A3, NEXN, CD300E, DUSP29, ACTC1, MLXIPL, FNDC5, RYR1, MYO18B, HRC, SYNPO2L, PPP2R3B, RTN2, DHRS7C, CAVIN4, GAMT, FLNC, CYP27A1, CSRP3, TCEA3, LRRC14B, S100A1, HJV, SCN4A, F13A1, POPDC3, UCP3, HSPB2, TCAP, LMO7, ESR1, MYOG, HSPB8, SYPL2, DAPK2, RASSF4, APOBEC2, COX7A1, VSTM2L, CHRNA1, CORO6, MYOZ2, DEPTOR, PKIA, PGAM2, CDH15, SGCA, TEAD1, KBTBD13, SYNM, RBM38, ANK1, MAPT, FHL1, CACNA1S, AMOT, MUSK, PTP4A3, ALDOA, SYNPO2, ABLIM2, SLITRK4, PLPP7, ACTN2, HSPB7, ASB5, TMOD1, GAPDH, COL4A4, ATOH8, DGKD, TEAD4, PRADC1, DYSF, GPC4, XIRP2, MPC1, SLN, CMYA5, PPP1R1A, SGCG, JSRP1, MYOZ1, FGF9, PPARGC1A, RHOBTB2, SEMA6C, DOK7, FGF13, PPP1R3A, ABRA, MAP3K7CL, SLC2A5, COL19A1, TMEM38B, MYL2, UBAC1, OBSCN, REEP1, LIMCH1, ITIH4, UNC45B, SGCD, NOG, NMRK2, MYOT, PYGM, GRB14, TNNT1, TRIM54, CKM, MYH7, GPT, MYH1, ATP5MC2, ECI1, PRKAG3, FAM13C, GMPR, VGLL2, ANKRD23, SCT, TMT1B, MYPN, MYBPC1, PRKCQ, ANKRD1, DUSP26, NNMT, TNFRSF13B, KLHL31, AMPD1, NEB, SMYD1, SSH2, ST8SIA2, PKNOX2, DDO, PHKG1, ACSL1, SNAI3, TTN, PLA1A, RBM24, NEU4, PRUNE2, CAMK2B, COL25A1, TNNC1, ASB10, TNNC2, TNNI1, RAMP1, SMTNL2, CRYAB, RPL3L, MEF2C, PHYH, MYL11, TPT1, CLTCL1, COX6A2, MAST2, DUSP3, AK1, MEGF10, DCLK1, CTNNA3, FABP3, PPP1R3C, KLHL30, CRB1, P2RX5, ASB2, TMOD4, STAC3, COQ8A, CCDC39, PNMT, BEST3, EEPD1, SLC28A1, HSPB3, CHRND, SPTB, KLHL38, RRAGD, MYOD1, RPL10, DNAJB5, MYADML2, TXLNB, CACNB1, ACTA1, TNS1, IGFN1, PADI2, SLC8A3, OPLAH, PHKA1, CAPN3, SNX21, SMCO1, FXYD1, MYH3, ANO5, USP2, SHISA4, FBXO10, PCNT, EHBP1L1, JPH1, IP6K3, COBL, SERPINF1, KLHL40, PLN, NDRG2, ADPRHL1, ST3GAL3, HHATL, EEF1A2, RORC, RBM44, GREB1L, DMD, CTSD, ADSS1, CYB5R1, KLHL41, FHL3, SLC30A2, MYBPH, ART3, ENO3, RILP, MYOM2, ADCY2, CAP2, PFN2, PRSS56, GPRC5C, CAV3, CA3, GNLY, S100A13, RPS24, ARPP21, DTNA, ZNF385B, BIN1, JPH2, GPRC5B, NEURL2, CFL2, CHI3L1, ITGA10, MAPKAPK3, XIRP1, CYSTM1, CASQ1, RETREG1, EEF2, SOHLH2, SPEG, GPD1L, TNNT3, PACSIN3, LTK, MAFA, IFITM10, TMEM182, NRAP, LRRN1, SBK1, SCHIP1, PDLIM3, ASAP3, LDB3, ESRRB, NCAM1, MYLK2, CASQ2, TPM1, CACNG1, PLIN4, TNNI2, SLC29A2, LMOD2, HSPB6, P2RX6, SLC6A8, RBFOX1, MYF6, MYL1, MROH7, SYNPO, RAPSN, CUTC, NFIC, CFAP61, MYOM1, SRPK3, CISH, MAPRE3, ITGA7, TNK2, KCNQ4
